Paper: PMC12204372
Source: Rummagene, which extracts columns of genes from supplementary tables. Genes are given as human symbols even where the study used another organism, and not in the table's order.

Column: nihms-2086068.nxml-Table_1-Label
Genes (18): DHRS3 TNFRSF10A NCAM1 H6PD JAG2 RET CHD4 NCOA2 SH2D3C SP1 JUN EHD3 COL7A1 EXPH5 EPHA2 COL4A4 RGS12 EHMT1
